Gene lists read by software from the paper's tables and supplementary files (Rummagene). Names were converted to human gene symbols, whatever the organism studied; row order is not kept.

Genes (15): HSPB1 HSP90AA1 FOS GSK3B PRKACA IL6 PRKCA SELE IKBKB ICAM1 MAPK8 CASP3 ELK1 RAF1 RELA
Column: IBRA-8-127.nxml--Target_name
Caption: MAP kinase (MAPK), and IL‐17 signaling pathways, which were underlying remedial processes in NP, 1**5**  The three signaling pathways are related to 15 target genesCASP3FOSGSK3BHSP90AA1IKBKBIL6MAPK8RELAICAM1SELEELK1HSPB1PRKACAPRKCARAF1

Paper: PMC10529154
